Paper: PMC7822882
Source: Rummagene, which extracts columns of genes from supplementary tables. Genes are given as human symbols even where the study used another organism, and not in the table's order.

Column: 41598_2021_81639_MOESM6_ESM.xlsx-Gene_Loadings_PC1-14-Gene
Caption: contributors to PC1 (Supplementary Fig. S5; gene loadings and sample scores in Supplementary Table **S6**)  Supplementary Table S6
Genes (714): PSAT1, CHI3L2, RHOV, FMO5, GPC3, GPX3, FGFBP1, CRTAC1, SYT8, FSTL4, STEAP4, RET, LGSN, OLR1, RASD1, TUBB2B, AZGP1, SPOCK1, SLC6A3, PLA2G2A, ACHE, TSPAN11, TMPRSS4, TF, ENO3, XAGE1B, HAS3, FOXA2, SLC6A20, IVL, DUSP1, HLA-DRB1, KYNU, CLIC3, ATP13A4, PLEKHG4B, AHNAK2, HGD, C3, CLDN2, KIF1A, FOXM1, UGT1A6, HBB, CXCL10, CIT, CTNND2, GGTLC1, SPAG6, SLC5A1, NMNAT2, FOS, VWF, CFD, PHGDH, CDKN2A, AGT, MET, VSTM2L, GNG4, CCL20, DUSP4, HHIPL2, ELAPOR1, MMP12, VTCN1, ECM1, MMP10, CXCL17, CRABP2, AMBP, FABP3, TCF21, MAMDC2, ITPKA, DNAH9, ABCA3, CLDN18, SLC22A3, TSPAN7, SLC44A4, CES1, CA9, ERAP2, VSIG4, C4BPA, AQP3, KRT15, KCNN4, CLIC6, PPP1R1B, TCIM, FGFR4, AKR1C1, GSTT1, ADAM12, CSF3, PEG10, SLC44A5, SCIN, STEAP1, HPN, KCNE4, MDK, EREG, XDH, KLK10, SUSD2, NKX2-1, TNXB, SCARA5, SLC7A11, CLEC3B, GABRB3, PYCR1, HYAL1, ODC1, HOXB9, THBS2, NT5E, ANXA8, F5, SLC29A4, CD36, AGR3, SFRP4, VSIG1, TPPP3, F13A1, LPL, MUC5B, DLC1, CHST9, NPTX1, SPINK1, PLAC8, ANLN, CRYM, SLC4A4, PCP4L1, SYT7, COXFA4L3, SDR16C5, MUC21, CBR1, ABCA12, KRT17, ATP6V0A4, KLF4, LRP2, ACKR1, PRDM16, MUC4, PDK4, VEPH1, EDNRB, SELENBP1, NDNF, SDK1, CR2, KIT, C16orf89, S100P, TNC, TSPAN8, NQO1, RNF128, CCL19, PHACTR3, TMEM100, BPIFA1, CD163, C2CD4A, COL1A2, IFI27, STRA6, FOXQ1, SPOCK2, IYD, CD207, AGTR2, SDCBP2, SNCG, PGC, CXCL8, GABRP, CLDN3, HP, UMODL1, USP9Y, LMO3, CXCL5, PGGHG, CAPN6, CHI3L1, VIPR1, SORCS2, MUCL3, PCDH7, TRNP1, CDHR3, UBE2C, CA2, CX3CL1, ELN, SAA1, SLC16A14, ALDH1A2, SLC60A1, PLA2G4A, ELF5, EEF1A2, ABI3BP, GPRC5A, CCL18, KRT6A, ABCA13, FOSB, GPAT2, SRXN1, CCL21, HLA-DQB2, SHE, KLK7, IGSF10, ADH1C, SFTPB, LAMA3, TFF3, HBA2, GPD1, CXCL9, TRIM29, LGALS4, CXCL13, TRPM8, SIX1, VSIG2, SCGB3A1, FNDC1, JCHAIN, TOP2A, ANKRD22, ANXA1, PTPRN2, CXCL2, IRX2, FLNC, DDC, SMOC1, SCUBE2, WFDC2, GCNT3, SEMA3B, DSP, ETV4, COL4A3, RPL9, ADGRD1, ABCA4, PARM1, SFTPD, CST1, SLC2A1, TP63, CENPF, MSMB, MMP9, SLC26A9, CFTR, ARSL, FAM107A, KRT4, DMBT1, RPS4Y1, MSLN, CTSE, SYT13, HLA-DQA2, MELTF, INMT, C4A, SERPIND1, TM4SF4, PLA2G4F, RPS28, HAL, CPS1, GDF15, CAPN13, FXYD3, CLU, PITX1, CACNA2D2, MYRF, S100A9, F3, ERICH3, HIF3A, ALDH1A1, PROM1, MRC1, CFB, PTPRH, SCTR, NLRP2, SYT15, TNS4, FHL1, PSCA, GPM6A, MAOA, NR4A2, PDZD2, ERN2, FMO2, ALOX15B, FAXDC2, C5, SCGB1A1, MFAP4, CAVIN2, POSTN, GCLC, COL1A1, CPE, LGI3, SPP1, PPP1R14D, ADGRF1, SLIT3, PITX2, RRAD, ST6GALNAC1, TESC, FAM3B, CIMIP1, ANGPTL4, MUC20, MSR1, RASGRF1, GREM1, CD79A, CD1A, AHCYL2, ANPEP, EGLN3, SLC7A5, NOTUM, HLA-DQA1, ENPP3, P3H2, MS4A8, B3GNT6, FGFR3, IL33R, PODXL2, TNNC1, ZNF385B, ABCA8, PAEP, HLF, SOX9, SLPI, FOXJ1, PTGDS, CPM, S100A14, ITGA2, NPNT, IL37, RPS27, PCSK1N, UBD, MMP28, ELFN2, S100A2, PRODH, DPP4, EGR1, PIGR, HPGD, SLC46A2, DKK1, APOH, FCN3, LRRK2, COL11A1, SERPINE1, AQP1, ADRA2A, SPINK5, TMEM63C, CPB2, ADAMTS8, SEMA3E, CKMT1B, DEFB1, PRSS12, SFTPC, TSPAN1, RRM2, SEMA3A, SERPINB3, CAV2, FOLR1, FGB, IFI44L, TPPP, C19orf33, PCSK2, SFTPA2, PTPRZ1, AKAP12, KDM5D, CSF3R, LAMB3, TMPRSS6, ROS1, FABP4, ITIH5, MUC15, BPIFB1, SLC1A1, SLITRK6, KLK11, FGG, GFRA3, CXCL1, PLAT, PEBP4, CA4, EIF1AY, FGA, IL20RB, DDX3Y, CACNG4, GLB1L3, ALPK3, MCEMP1, RTKN2, CD24, IDO1, ADGRF5, ITGB4, FREM2, COL9A2, CMBL, BCAT1, KNDC1, NCCRP1, MUC13, SFTA2, AGR2, TCN1, CABYR, APOC1, MARCO, ATOH8, KIAA0408, COL7A1, TPSAB1, TNNT1, ATP10B, GPT2, HMGB3, SERPINA1, CLIC5, TENM1, SLC16A4, CEACAM6, HLA-DRB5, CDA, RND1, POF1B, IGFBP3, CTHRC1, PKP1, SEMA5A, LCN2, NEFH, KCNJ15, APOD, MEX3A, LRRC15, ORM1, COL6A6, SPDEF, S100A4, ALPL, IGFBP2, NR4A1, PCDH20, CTSH, GSTA1, SOX2, SHISA3, PLEKHS1, SEZ6L2, MYH11, C1QB, ITGB8, MS4A15, IGF2BP3, ZMYND10, ALOX15, SOSTDC1, PCP4, KRT16, AMY1A, HLA-DQB1, NCKAP5, TFCP2L1, SLC16A9, GJB3, LY6D, FLRT3, LTF, AKR1C3, QPCT, HSD17B6, DNAH11, AKR1B10, CADM1, MUC16, LAMP3, MKI67, COL12A1, CEACAM5, QPRT, AKR1C2, CNGA3, CRLF1, ABCC3, UCHL1, CPAMD8, HS6ST2, CAV1, CAPN8, DUOX2, GPR87, LYPD3, DNAJC12, AQP5, GJB1, PPARGC1A, BMP3, SULF1, SFTPA1, CDC20, MACROD2, PCSK9, AKR7A3, GPX2, SYT12, SACK1A, SFRP2, COL17A1, ENTREP1, PPP2R2C, SLC7A2, NR4A3, ZFY, CDH3, PLA2G10, BMP6, SCNN1B, SNTN, AGER, PKP2, PON3, AQP4, FGL1, MXRA5, MME, PTGS2, BHMT2, HBA1, COMP, ADGRV1, S100A8, LRRN4, CEMIP, HMGA2, HHIP, MMP7, GOLGA7B, CAPS, WIF1, TMEM130, CAPN9, GALNT14, MYBL2, SCN7A, CLDN1, ANXA8L1, HTR3A, NRK, SERPINA3, C7, EYA2, C1orf116, SLC1A7, GGT6, B3GNT3, NAPSA, COCH, GJB2, CHGB, TPX2, HOPX, ORM2, CLDN10, PTGES, SLC6A14, DACT2, ALDH3A1, RAP1GAP, KRT5, CPA3, TMEM163, NRGN, THBS4, IGF2, B3GNT7, PLAU, CHL1, MUC1, KRT6B, COL14A1, GSTA2, BCAS1, MGAT3, MYEOV, HOXD1, SLCO4C1, SVEP1, PTPN13, TOX3, CHRDL1, SERPINB5, WDR72, ITGA11, CYP24A1, SCNN1G, SCGB3A2, AOC3, TFPI2, PDZK1IP1, TFPI, CXCL14, MMP11, VIL1, UTY, CILP, LAMC2, ANOS1, BAMBI, LYZ, POU2AF1, COL5A1, VEGFD, TUBB3, CYP4B1, SHISA2, CA12, BAALC, B4GALNT4, RNASE1, MS4A1, AREG, CHIA, GKN2, CHIT1, FCGBP, GSTM1, ADH1B, TREM1, TMEM59L, COL3A1, ANKRD1, LY6K, SPTB, HABP2, FAM216B, TMPRSS2, KRT23, BARX1, MMP1, DUOX1, UPK3B, SLC34A2, TRIM31, SCEL, SAA2, HHLA2, IL33, CREB3L1, ADIRF, COL10A1, PRG4, PLXNB3, CST6, KCNK3, TXNRD1, CP, PRAME, CYP4F11, KRT81, MMP13, DES, TMPRSS3, TPSB2, HOXC10

Column: 41598_2021_81639_MOESM3_ESM.xlsx-Enrichment_statistics-gene
Caption: BH adjusted P < 0.05 (Supplementary Fig. S2 and Supplementary Tables S2, Suppl Table **S3**)  Supplementary Table S3
Genes (55): ZNF536, FGF10, NIM1K, NDUFS6, TPPP, RICTOR, CLPTM1L, EXOC3, FYB1, SKP2, NADK2, CCDC127, PDCD6, UGT3A2, DAB2, PTGER4, TTC33, CMBL, WDR70, IRX4, NUP155, SLC1A3, AGXT2, SDHA, CARD6, LPCAT1, CEP72, AHRR, CCL28, UGT3A1, MRPL36, OSMR, LMBRD2, EGFLAM, RANBP3L, C9, IL7R, LRRC14B, SLC9A3, CPLANE1, GDNF, ZDHHC11, NIPBL, TRIP13, LIFR, ZDHHC11B, TERT, BRD9, CAPSL, PLEKHG4B, SLC6A3, TMEM267, PRKAA1, RPL37, HMGCS1

Column: 41598_2021_81639_MOESM3_ESM.xlsx-Freq_per_tumor_group-gene
Caption: BH adjusted P < 0.05 (Supplementary Fig. S2 and Supplementary Tables S2, Suppl Table **S3**)  Supplementary Table S3
Genes (214): ZNF536, IQGAP3, ITLN1, DAB2, IGSF8, TMCO1, SLC9A3, NME7, PDCD6, OR6N1, HSD17B7, COPA, NSD3, LIFR, NECTIN4, CMBL, ZDHHC11B, NAXE, UGT3A2, SLAMF9, USP21, ATF6, ARHGAP30, FCRLA, ILDR2, MROH2B, TTC24, CASQ1, NUF2, UAP1, BRF2, SH2D1B, OLFML2B, OR10J5, CEP72, TSTD1, IDO1, DDR2, NIPBL, CCDC190, CD84, PLPP5, DPT, CRABP2, LY9, SPATA46, SLC6A3, FCGR3B, CADM3, MPZ, OR10Z1, PFDN2, BCAN, MRPL36, GDNF, OR6K6, LPCAT1, UBQLN4, TCIM, SDHC, NUP155, IL7R, ZDHHC11, LMBRD2, FCGR2A, UFC1, MNDA, KIRREL1, SLAMF1, PTGER4, GPATCH4, LMX1A, FCRL1, IDO2, NCSTN, POGK, AGXT2, NIT1, RAB25, CCL28, NOS1AP, CARD6, ATP1A2, OSMR, HDGF, TOMM40L, NADK2, LRRC14B, OR10J4, SDHA, PBX1, CFAP45, DDHD2, FCGR2B, LRRC52, IGSF9, CAPSL, KCNJ10, AHRR, FCER1G, PLEKHG4B, CRP, RGS4, ADCY10, APOA2, LSM1, OR10J1, ADAM18, C1orf226, FCRL3, CFAP126, NIM1K, EGFLAM, NHLH1, ERLIN2, PEX19, ADAMTS4, FCER1A, UHMK1, PRKAA1, CD244, MEF2D, C5orf34, FAM78B, CPLANE1, ATP1B1, AIM2, C7, TMEM267, CD1A, TTC33, PIGM, NDUFS6, NR1I3, C6, STAR, FCGR2C, OR6K2, FGF10, ACKR1, METTL25B, PEA15, MGST3, CLPTM1L, TPPP, NDUFS2, HSPA6, VANGL2, ADAM2, B4GALT3, F11R, MRPL24, FCRLB, OR6K3, RGS5, SLAMF8, PLCXD3, IRX4, FCRL2, IFI16, APCS, RPL37, TAGLN2, BAG4, CCDC127, KLHDC9, RXRG, TERT, EXOC3, TRIP13, ISG20L2, CD5L, ITLN2, PYHIN1, SLAMF6, FYB1, WDR70, SPTA1, NES, FCRL5, KCNJ9, SLC1A3, ALDH9A1, FCRL4, UCK2, DEDD, PCP4L1, PLPBP, C9, SLAMF7, ATP1A4, HAPLN2, ZNF703, CD1D, UGT3A1, ADGRA2, HMGCS1, CD48, PAIP1, VSIG8, BRD9, FCRL6, RANBP3L, DCAF8, LAMTOR2, DUSP23, FCGR3A, PPOX, OR6N2, RICTOR, TADA1, DUSP12, SKP2, USF1

Column: 41598_2021_81639_MOESM4_ESM.xlsx-Gene_cluster_membership-Cluster1
Caption: (DEGs) identified in each context revealed a considerable overlap of misexpressed genes (Supplementary Table **S4**)  Supplementary Table S4
Genes (95): UCHL1, KIF18B, PIMREG, EGLN3, PRR11, KIF2C, MCM10, LYPD3, DEPDC1B, RUMY4, CEP55, DEPDC1, CTSV, RAD54L, TRIP13, MLLT11, UBE2C, MYBL2, DLGAP5, GTSE1, KIF23, ANLN, POLE2, CABYR, CDKN3, SPOCK1, GREM1, TICRR, MELK, CDC20, CKAP2L, FOXM1, FKBP10, BUB1B, EXO1, CTHRC1, PLK1, SKA1, ASPM, SKA3, ESPL1, CENPE, IGF2BP3, NEK2, NCAPG, NDC80, COL11A1, NUF2, UCK2, ERCC6L, SAPCD2, SACK1D, CDCA3, GRIN2D, AKR7A3, TPX2, CENPA, CCNA2, AURKA, TROAP, KIF15, KIF14, CDCA5, PBK, NCAPH, PFN2, SLC2A1, UHRF1, UBE2S, BUB1, TUBB2B, GINS1, CPS1, PAX9, TESMIN, HJURP, STRA6, CDC6, QPCT, BIRC5, AURKB, COL7A1, TTK, MYEOV, CDC25C, KIFC1, KIF4A, RUMY2, S100P, CENPF, CDC45, B4GALNT4, SPC25, CCNB2, PKMYT1

Column: 41598_2021_81639_MOESM4_ESM.xlsx-Gene_cluster_membership-Cluster2
Caption: (DEGs) identified in each context revealed a considerable overlap of misexpressed genes (Supplementary Table **S4**)  Supplementary Table S4
Genes (96): TNIK, PRAM1, KCNA3, P3H2, CD33, ADRB2, CH25H, ABCA6, CFD, FOLR2, LRRN4, ETV1, MUC15, OSCAR, CD74, CYSLTR1, IL7R, CLEC10A, ABI3BP, FABP3, CD36, HS3ST2, HLA-DMA, CR1, MNDA, CD22, HLA-DPB1, HLA-DQA1, DPEP2, CD300LF, CLIC5, ACKR1, TLR2, CCL14, HLA-DQA2, ICAM4, SPN, ICAM5, LY86, HLA-DPA1, VEPH1, CYP27A1, COL6A6, P2RX7, CCL18, HLA-DRB1, SLCO2B1, CASS4, P2RY13, EFEMP1, JAML, HSD17B6, PTGDS, SIGLEC1, RASGRP2, SYT15, SDR16C5, MS4A7, AREG, TMEM130, NCAM2, HLA-DQB1, HBB, MARCO, HLA-DRB5, SELENOP, SHISA3, HLA-DRA, IL33, MYO1G, SELP, HLA-DMB, ARHGAP20, CD52, SLC39A8, HPGD, DES, RIPOR2, FOSB, TNNC1, CX3CL1, STAC, TPSB2, CPA3, TRIM22, MRC1, SLC6A14, COLEC12, MCEMP1, TPSAB1, SCEL, FCN1, BTK, ANKRD44, OLR1, COL21A1

Column: 41598_2021_81639_MOESM4_ESM.xlsx-Gene_cluster_membership-Cluster3
Caption: (DEGs) identified in each context revealed a considerable overlap of misexpressed genes (Supplementary Table **S4**)  Supplementary Table S4
Genes (92): PLA2G4F, CAVIN2, SCNN1B, ROS1, AFF3, CNR1, COL4A4, FAM107A, C16orf89, ATOH8, MAPK10, SFTA2, IL6R, ENTREP1, RASGRF1, FLRT3, CTSH, SCNN1G, PCDH20, SCTR, EDNRB, CX3CR1, KCNJ15, LPL, KLF15, ATP8A1, PGC, NPC2, ANKRD29, SLC15A2, CXCL17, CELF2, HLF, MFSD2A, NDNF, NR3C2, RNASE1, SLC47A1, HAS3, SELENBP1, SFTPC, USP44, ESYT3, FCN3, ABCA3, ABCC6, SNX30, ALOX15B, LRP2, CLDN18, VIPR1, SLC46A2, CFTR, CD1C, CDKL2, SLC26A9, COL4A3, PIGR, FREM2, LMO3, BTNL9, SLC34A2, TMEM163, SHE, SLCO4C1, CFAP221, CLEC3B, CACNA2D2, CACHD1, PHACTR1, CPAMD8, NAPSA, SLC22A3, FAM184A, CRTAC1, SLC4A4, ATP13A4, IRX2, AGER, PIP5K1B, PRODH, TMEM100, AHCYL2, TMPRSS2, B3GNT8, MACROD2, SFTPB, HOPX, C4BPA, ADGRD1, CSF3R, PTPN13

Column: 41598_2021_81639_MOESM4_ESM.xlsx-Immune-related_DEG-immune_cell_marker
Caption: (DEGs) identified in each context revealed a considerable overlap of misexpressed genes (Supplementary Table **S4**)  Supplementary Table S4
Genes (147): CCL23, PLEK, AIF1, FCN1, HCK, CCL5, PDCD1LG2, ALOX15, CD33, IGSF6, BTK, SLC7A7, CCL13, LAMP3, NCKAP1L, IL7R, GPC4, PTPRC, LILRB2, SLC1A3, CTSH, FPR1, LCP2, CYP27A1, SYK, RNASE6, LHFPL2, APOC1, CD84, ITGB2, CIITA, WNT5B, EVI2B, CD68, DAPK1, MYO1F, IL2RA, ARHGAP15, HLA-DRB1, NPL, C3AR1, SH2B3, CLEC10A, HLA-DQA1, ASGR2, MPP1, GPNMB, CSF3R, VSIG4, HK3, HLA-DMA, IL10RA, LY86, CCL18, MACF1, HNMT, FCER1G, ARHGAP45, TLR2, MS4A6A, TNFAIP3, SLAMF8, CTSS, CSF1R, SIGLEC1, AQP9, RASSF4, LAIR1, CHI3L1, CXCL9, C5AR1, CD86, FRMD4A, CD8A, TNFSF13B, CD74, CCR7, LYZ, CCL19, CD1D, HLA-DPB1, LAPTM5, FYB1, P2RY13, IKZF1, HLA-DMB, CCR2, CD163, GIMAP4, HLA-DRB5, CLEC4A, TNFRSF1B, SELL, FCGR3A, FCGR2A, CD209, QPCT, GNPTAB, PIK3CG, APOL3, SAMHD1, MNDA, MARCO, MEFV, NCF2, NPC2, FGR, CCL14, CD4, LCP1, APOL6, FOSB, SP140, FMNL1, CCL22, IFI16, LILRB4, COL8A2, CD53, CYBB, DOCK2, CD52, TLR7, CPVL, MERTK, CCRL2, CYP27B1, CFP, SLC15A3, MSN, LYN, FGL2, FCGR1A, TNIP3, RUNX3, FLI1, CLEC7A, CASP1, TLR8, PLA2G7, ACP5, RASSF2, APOE, HLA-DPA1, CLIC2, NLRP3, SAMSN1
